Paper: PMC12325009
Source: Rummagene, which extracts columns of genes from supplementary tables. Genes are given as human symbols even where the study used another organism, and not in the table's order.

Column: Table2.docx-0-Gene_Symbol
Genes (31): LRP1, PCED1B, CBX7, AQP1, ENO2, ADM, NFIX, JUNB, C11orf96, RARRES2, KLF2, APOE, QSOX1, CXCL2, IL4R, DEPP1, RAPGEF3, CASTOR2, SERPINA3, CLDN5, NBL1, BST2, TIMP1, SERPINF1, ENG, S100A10, FMOD, PLAAT4, MYH11, TNS1, FXYD6

Column: Table2.docx-0-Gene_Symbol_1
Genes (30): STIL, GPR137C, NCAPD2, PRSS12, BRIP1, SPAG5, GGH, MND1, SMC4, DEPDC1, PPM1L, MCM4, LIMS1, FBXO5, PTN, DHFR, BTBD3, JAZF1, KIF14, MMP16, GPSM2, POC1B, BORA, NLGN1, RFC3, TXN, CENPE, CCNE2, EZH2, ZNF367
